Paper: PMC7826704
Source: Rummagene, which extracts columns of genes from supplementary tables. Genes are given as human symbols even where the study used another organism, and not in the table's order.

Column: foods-10-00131.nxml--System_I; foods-10-00131.nxml--XAD-7_Extract
Caption: fractions obtained from XAD-7 extract, and also those from ethyl acetate extract, was determined. **Table 3**  Antioxidant activity (mM Trolox) and standard deviation (n = 3) of the fractions obtained from XAD-7 extract and ethyl acetate extractFractionsF1F2F3F4F5F6F7F8F9F10F11F12
Genes (7): F5 F2 F8 F9 ATP5PF F7 F3

Column: foods-10-00131.nxml--System_III
Genes (11): F5 F10 F9 ATP5PF F7 F8 F3 F12 F2 F11 MAMLD1

Column: foods-10-00131.nxml--Unnamed_4; foods-10-00131.nxml--Unnamed_3
Genes (10): F12 F9 F2 ATP5PF F10 F5 F8 F3 F7 F11
